Paper: PMC5573797
Gene lists read by software from the paper's tables and supplementary files (Rummagene). Names were converted to human gene symbols, whatever the organism studied; row order is not kept.

Column: main.nxml--Gene
Caption: initial PCR was performed with specific locus primers with flanking TruSeq partial sequence adapters (**Table 2**)  Locus-Specific Primer Sequences for MiSeq Deep SequencingUSH2A (on-target)STK3FHITTENM2ROR1SPG20TBR1DMDRGS7BPEHD1KLHL15IntergenicTIM22HNRNPUL2C5orf66RBFOX1LOC730100IGKV1-33IGKV1D-33BAZ2BTANC2SLX4IP
Genes (15): DMD TANC2 STK3 SPART RBFOX1 EHD1 SLX4IP RGS7BP TBR1 TENM2 KLHL15 BAZ2B TIMM22 FHIT ROR1

Column: main.nxml--Locus_Name
Genes (16): KLHL15 BAZ2B RGS7BP ROR1 TIMM22 EHD1 HNRNPUL2 DMD TANC2 RBFOX1 FHIT SPART TBR1 STK3 TENM2 SLX4IP
